Paper: PMC7413741
Source: Rummagene, which extracts columns of genes from supplementary tables. Genes are given as human symbols even where the study used another organism, and not in the table's order.

Column: elife-59186-supp3.xlsx-LARP4_3x_vs_1x_increased-Gene
Caption: HEK293 cells expressing 3X LARP4 relative to 1X after 1 kb AT-rich DNA transfection (**Supplementary file 3**)  128 ISG mRNAs induced to ≥1.5 fold higher in HEK293 by 3X LARP4 relative to 1X
Genes (119): ACTA2, ANGPTL1, ANXA1, ANXA3, APOBEC3F, APOL1, APOL2, APOL6, B2M, BATF2, BST2, BTN3A1, BTN3A3, CCL5, CFI, CMPK2, CSF1, CXCL10, CXCL11, CYP2J2, DDX60, DHX58, DTX3L, EPSTI1, ERAP2, FHAD1, GBP1, GCNT4, GMPR, HAPLN3, HELZ2, HERC5, HERC6, HLA-B, HLA-C, HLA-DOB, HLA-E, HLA-F, IFI27, IFI35, IFI44, IFI44L, IFI6, IFIH1, IFIT1, IFIT2, IFIT3, IFITM1, IFITM3, IFNB1, IL15RA, IRF1, ISG15, ISG20, LAMP3, LARP4, LGALS3BP, LMO2, MOB3C, MR1, MT2A, MX2, NCKAP5, NCOA7, NLRC5, NMI, NT5C3A, OAS1, OAS2, OAS3, OASL, OPTN, PARP10, PATL2, PLEKHA4, PML, PRRG2, PSMB9, PSME1, RASGRP3, RBM43, RGS4, RHEBL1, RIGI, RNF213, RSAD2, SAMD9, SAMD9L, SAMHD1, SECTM1, SHFL, SIDT1, SLC15A3, SLFN5, SOCS3, SP100, SP110, SP140L, STAT2, SYNPO2, TAP1, TAP2, TAPBP, TAPBPL, TDRD7, TEKT2, TLDC2, TLR3, TRANK1, TRIM21, TRIM22, TRIM38, TRIM5, TRIM56, UBA7, UBE2L6, USP18, WARS1, XAF1
